Source: Rummagene, which extracts columns of genes from supplementary tables. Genes are given as human symbols even where the study used another organism, and not in the table's order.

Genes (9): BDNF, CASP3, CNTF, EGF, FGF2, GAPDH, GDNF, HGF, VEGFA
Column: 12035_2017_Article_802.nxml--Gene
Caption: cDNA, SYBR Green PCR Master Mix (Applied Biosystems), and gene-specific primers listed below (Table **2**)  The primers used for qRT-PCREGFVEGFNT3TGFβBDNFGDNFCNTFIGF-1FGF2HGFBaxBcl2CASP3NeuroglobinGAPDH

Paper: PMC5994221
